Paper: PMC8854715
Source: Rummagene, which extracts columns of genes from supplementary tables. Genes are given as human symbols even where the study used another organism, and not in the table's order.

Column: 41419_2022_4610_MOESM16_ESM.docx-0-Names
Caption: as to how CCL2 enhances HNSCC cell migration, we have intervened in CCR2 and CCR**4**  Supplementary Table 4
Genes (12): CCL17, CCL2, CCL22, CCR2, CCR4, ECT2, GAPDH, MYL2, PREX1, PREX2, VAV2, VAV3

Column: 41419_2022_4610_MOESM14_ESM.docx-1-B10
Caption: In order to verify the above speculation, we further determined the expression level of CCL**2**  Supplementary Table 2
Genes (20): ACKR2, C12orf57, C2, C3, C4A, C5, C6, C7, C9, CENPX, DIO2, DIO3, MAB21L3, NDUFA5, NDUFA6, NDUFB4, PLAC8, SUPT20H, UBA7, USE1
